Source: Rummagene, which extracts columns of genes from supplementary tables. Genes are given as human symbols even where the study used another organism, and not in the table's order.

Genes (23): ASXL1 ATM BRCA2 CFTR CHD2 COL6A3 EBF1 ERBB3 FLG GALNT6 JAK1 KIF26B LAMA2 LRP1B MGMT MLH1 MUC4 PIM1 PRKN RARB ROS1 SYNE1 WNK1
Column: v1.xml-Table_4-Genea

Paper: PMC13259588
